Paper: PMC8303831
Gene lists read by software from the paper's tables and supplementary files (Rummagene). Names were converted to human gene symbols, whatever the organism studied; row order is not kept.

Column: microorganisms-09-01509.nxml--Category
Caption: in ERVK IN, a total of 213 putative human protein interaction partners were identified (**Table A5**)  List of query proteins for STRING analysis based on ELM interaction motifs in ERVK integraseCASP3•CCNA1SFNCSNK1A1AP1M1
Genes (169): PRKCG, STON2, CCNO, YWHAB, PLK3, ABL2, CEP170, PHF12, HCK, PRKCA, FHAD1, YWHAZ, ATR, KIF1B, MAPRE3, APTX, SGIP1, FOXK2, PCSK6, CCNT1, CCNP, PAXIP1, RBPJ, CCNY, STARD9, PRKCB, PRKCQ, MATK, TP53BP1, PCSK5, MAPK14, CCNE1, FCHO2, YWHAH, CASP7, PRKACA, MAP1LC3B, SMG1, SENP6, NAIP, FOXK1, SNIP1, CHEK2, TRRAP, PRKCZ, PPP1CC, CCNI2, FYN, BRCA1, FURIN, CCNA2, KIF13B, PARP4, PPP3CA, CCNB2, STON1, KIF1C, CCND3, AP4M1, GSK3B, MAPK7, LIG4, PRKDC, CCNG2, TOPBP1, CCNB1, PCSK2, CCNYL1, CCNF, PRKCE, PPP3CB, ECT2, SLMAP, PEX14, CCNE2, CCNH, DNTT, MAP1LC3C, AP3M1, PCSK7, STAT5B, MAPRE2, XRCC1, BIRC3, LCK, PRKACB, CCNG1, CHFR, FRK, AP5M1, AP2M1, CCNJL, PES1, PTPN11, MAP1LC3A, MAPK11, CTDP1, APLF, FCHO1, MBTPS1, CCNK, MCRS1, PRKACG, PPP3CC, AFDN, SYK, CCND1, MRC1, TIFAB, MKI67, RAD9A, PPP1R8, CCNL1, SH2D1A, PTPN6, RFC1, KIF1A, YWHAG, PARP1, KIF16B, MAPK13, MCPH1, YES1, CNTD1, PCSK4, PIN1, MAPK3, YWHAE, GABARAPL1, CCNI, LYN, CEP170B, XRCC4, NBN, AP3M2, FGR, RNF8, PRKCI, CCND2, ARCN1, SHF, PRKCH, CCNC, XIAP, PLK4, YWHAQ, SLC4A1AP, PLCG1, BIRC5, TCF19, TIFA, BIRC6, GABARAPL2, CCNL2, PPP1CB, SRC, MAPK12, MDC1, PLK2, CTTN, BIRC7, CCNT2, KIF13A, KIF14, CCNJ, CCNB3, REV1, PCSK9, MAP1LC3B2

Column: microorganisms-09-01509.nxml--ELM
Genes (31): CHEK2, PCSK1, PEX13, ATM, PCIF1, STAT5A, STAP1, GSK3A, MAPK1, USP7, TRAF2, PPP3R1, MAPRE1, PLCG1, GABARAP, WDR5, SUMO2, PLK1, AGGF1, STAT3, PAK1, ABL1, BARD1, MAPK11, BLK, CSNK2A1, DDOST, ARHGEF7, BIRC2, PPP1CA, NEK2

Column: microorganisms-09-01509.nxml--STRING_Predicted_Interactor
Genes (5): CCNA1, SFN, CASP3, CSNK1A1, AP1M1
